Paper: PMC10331747
Source: Rummagene, which extracts columns of genes from supplementary tables. Genes are given as human symbols even where the study used another organism, and not in the table's order.

Column: jgo-14-03-1360.pdf-5-29_27_24_20
Genes (15): ALKBH5, FMR1, FTO, IGFBP1, IGFBP2, IGFBP3, LRPPRC, METTL3, RBM15, VIRMA, WTAP, YTHDC1, YTHDC2, YTHDF3, ZC3H13

Column: jgo-14-03-1360.pdf-13-Unnamed_0
Genes (15): APC, CSMD3, DNAH5, FAT4, KRAS, LRP1B, MUC16, OBSCN, PCLO, PIK3CA, RYR2, SYNE1, TP53, TTN, ZFHX4
